Source: Rummagene, which extracts columns of genes from supplementary tables. Genes are given as human symbols even where the study used another organism, and not in the table's order.

Genes (5): KMT5A, SETD2, SETD7, SMYD2, SMYD3
Column: oncotarget-04-1556.nxml--Methyltransferase
Caption: identified to methylate p53 were firstly described to methylate lysine residues in histones (Table **2**)  KMTs involved in regulation of p53 and histones and their functional outcomesSET7/9SET8SMYD2G9a/GlpSMYD3SETD2SET1

Paper: PMC3858545
